Paper: PMC9019337
Source: Rummagene, which extracts columns of genes from supplementary tables. Genes are given as human symbols even where the study used another organism, and not in the table's order.

Column: sj-xlsx-3-tct-10.1177_15330338221085354.xlsx-Cor_0_3_and_p_0_05-row
Caption: sj-xlsx-3-tct-10.1177_15330338221085354 - Supplemental material for N6-methyladenosine Modification-Related Long Non-Coding RNAs are Potential Biomarkers for Predicting the Prognosis of Patients With Osteosarcoma  Click here for additional data file
Genes (21): ALKBH5 FTO HNRNPA2B1 HNRNPC IGF2BP1 IGF2BP2 IGF2BP3 METTL14 METTL16 METTL3 RBM15 RBM15B RBMX VIRMA WTAP YTHDC1 YTHDC2 YTHDF1 YTHDF2 YTHDF3 ZC3H13
